Source: Rummagene, which extracts columns of genes from supplementary tables. Genes are given as human symbols even where the study used another organism, and not in the table's order.

Genes (72): ACHE, AGPAT1, AGPAT2, AGPAT3, AGPAT4, CDIPT, CDS1, CDS2, CHAT, CHKA, CHKB, CHPT1, CRLS1, DGKA, DGKB, DGKD, DGKE, DGKG, DGKH, DGKI, DGKQ, DGKZ, ETNK1, ETNK2, GNPAT, GPAM, GPAT4, GPD1, GPD1L, GPD2, JMJD7-PLA2G4B, LCAT, LCLAT1, LPCAT1, LPCAT2, LPCAT3, LPCAT4, LPGAT1, LYPLA1, LYPLA2, MBOAT1, MBOAT2, MBOAT7, PCYT1A, PCYT1B, PCYT2, PEMT, PGS1, PHOSPHO1, PISD, PLA2G10, PLA2G12A, PLA2G12B, PLA2G15, PLA2G1B, PLA2G2A, PLA2G2C, PLA2G2D, PLA2G2E, PLA2G2F, PLA2G3, PLA2G4A, PLA2G4E, PLA2G5, PLA2G6, PLD1, PLD2, PLPP1, PLPP2, PLPP3, PTDSS1, PTDSS2
Column: 12672_2023_802_MOESM1_ESM.xlsx-Sheet1-Symbol
Caption: Supplementary file1 (XLSX 17 KB)

Genes (71): ACHE, AGPAT1, AGPAT2, AGPAT3, AGPAT4, CDIPT, CDS1, CDS2, CHAT, CHKA, CHKB, CHPT1, CRLS1, DGKA, DGKB, DGKD, DGKE, DGKG, DGKH, DGKI, DGKQ, DGKZ, ETNK1, ETNK2, GNPAT, GPAM, GPAT3, GPAT4, GPD1, GPD1L, GPD2, JMJD7-PLA2G4B, LCAT, LCLAT1, LPCAT1, LPCAT2, LPCAT4, LPGAT1, LYPLA1, LYPLA2, MBOAT1, MBOAT2, PCYT1A, PCYT1B, PCYT2, PEMT, PGS1, PHOSPHO1, PISD, PLA2G10, PLA2G12A, PLA2G12B, PLA2G15, PLA2G1B, PLA2G2A, PLA2G2C, PLA2G2D, PLA2G2E, PLA2G2F, PLA2G3, PLA2G4A, PLA2G4E, PLA2G5, PLA2G6, PLD1, PLD2, PLPP1, PLPP2, PLPP3, PTDSS1, PTDSS2
Column: 12672_2023_802_MOESM1_ESM.xlsx-Sheet1-emsemblID
Caption: Supplementary file1 (XLSX 17 KB)

Paper: PMC10597940
